Gene lists read by software from the paper's tables and supplementary files (Rummagene). Names were converted to human gene symbols, whatever the organism studied; row order is not kept.

Genes (10): ADH5, ERI3, FGB, FRYL, RAB17, SEL1L, SKA3, SLC25A53, SYNE3, VWA5B2
Column: jci-134-170054-s158.pdf-9-Unnamed_1

Genes (5): IBTK, KNL1, LSP1, OBSCN, SAXO4
Column: jci-134-170054-s158.pdf-10-MS4A12

Paper: PMC10786691
